Paper: PMC13607888
Gene lists read by software from the paper's tables and supplementary files (Rummagene). Names were converted to human gene symbols, whatever the organism studied; row order is not kept.

Column: v1.xml-Table_2-Gene
Genes (20): CASP14, CDH1, CDH2, IVL, KRT1, KRT10, KRT14, KRT16, KRT17, KRT5, KRT72, LORICRIN, MYC, NOTCH1, RPS18, SNAI1, SNAI2, STK33, TWIST1, VIM
